Source: Rummagene, which extracts columns of genes from supplementary tables. Genes are given as human symbols even where the study used another organism, and not in the table's order.

Genes (5): CD55, CXCL1, DUOXA2, SLC6A14, TNIP3
Column: BMRI2020-4921387.nxml--Hub_genes
Caption: CXCL1, SLC6A14, and CD55, were identified as potential tissue biopsy molecules for UC diagnosis (**Table 2**)  Results of AUCs for hub genesAUCDisease-relatedDUOXA2SAA1///SAA2TNIP3CXCL1SLC6A14CD55

Paper: PMC7073481
